Paper: PMC12790749
Source: Rummagene, which extracts columns of genes from supplementary tables. Genes are given as human symbols even where the study used another organism, and not in the table's order.

Column: mmc2.csv--Mutated_Genes
Genes (31): AMER1 APC ASXL1 ATM ATR AXIN1 BARD1 BRCA2 CHEK2 CREBBP EP300 ERBB2 ERCC4 ERCC5 ETV6 FGFR3 HRAS KMT2C KRAS MAP2K1 MET MLH1 MUTYH NOTCH1 NOTCH2 PDGFRA PIM1 SMO TET2 TP53 TSC2

Column: mmc3.csv--Gene
Genes (34): AMER1 APC ASXL1 ATM ATR AXIN1 BARD1 BRCA2 CHEK2 CREBBP DDX3X EP300 ERBB2 ERCC4 ERCC5 ETV6 FGFR3 HRAS KMT2C KRAS MAP2K1 MET MLH1 MUTYH NF2 NOTCH1 NOTCH2 PDGFRA PIM1 PMS2 SMO TET2 TP53 TSC2
